Paper: PMC12391319
Gene lists read by software from the paper's tables and supplementary files (Rummagene). Names were converted to human gene symbols, whatever the organism studied; row order is not kept.

Column: 41419_2025_7965_MOESM1_ESM.docx-3-Gene_name
Genes (11): BECN1 SH3GLB1 NOD2 RIGI IRGM ZNF300 ATG5 TSPAN8 SNAPIN ATG16L1 ATG10
